Paper: PMC12689957
Gene lists read by software from the paper's tables and supplementary files (Rummagene). Names were converted to human gene symbols, whatever the organism studied; row order is not kept.

Column: Data_Sheet_1.docx-1-Id
Genes (166): ACKR1 ADAMTS9 ADCY4 AGRN ANKRD22 ANLN APEX2 APOBEC3B APOD AQP3 ARHGEF25 ARMCX1 ASF1B BAIAP2L1 BBS2 C18orf32 C1QTNF1 CA9 CBX7 CCL20 CCL5 CCZ1 CD3D CDC45 CDH3 CENPM CHAF1A CHAF1B CHMP4C CIRBP CKAP2 CLEC3B CLK3 CNFN COL5A1 CRIP1 CXCL1 CXCL8 CYTL1 DAAM2 DBNDD2 DEF6 DENND2B DEPP1 DES DIXDC1 DLG4 DSG2 E2F1 EEF1D EFEMP2 EIF3C ENO1 ETV7 FBN1 FEZ1 FGFR3 FOXE1 FRAT2 FUNDC2 G0S2 GABRP GALNT3 GET4 GGT6 GINS2 GLT8D2 GSN GTF2I H1-2 H3C10 H4C9 HENMT1 HK2 HLA-DRA HLA-DRB1 HOXA10 HSPG2 ILK ITM2A KLHDC7B LAMA4 LMBR1L LYZ MAN1C1 MAP7 MCM2 MCM5 MEIS2 MEST MFAP5 MMP1 MMP3 MPDZ MPRIP MRPL38 MSRB3 MT1A NDRG2 NDUFA11 NKG7 NOMO2 NPHP3 NPR2 OSBPL5 OSR2 PCDHGC3 PCNA PCSK7 PDE2A PDLIM7 PEAR1 PHLDB1 PLAGL1 PLAU PLIN2 POLR2J3 PPP1R14A PRPF40B PTGDS PTPRM RAB3IL1 RAP1B RASGRP2 RBM4 RGS5 RIBC2 RMI2 RNASEH2A RPL17 RUFY3 SACK1H SCD SERINC2 SERPINF1 SKA3 SLC25A5 SLC7A5 SMC1B SMTN SNRPN SPINT1 SPNS1 SPP1 SUSD4 SYCP2 TFPI TFRC TGFA TMEM255B TMEM98 TNFRSF12A TRIOBP TRPV4 TSC22D3 TSPYL2 TXNDC5 UBALD2 UBE2V1 UCP2 WDR27 WDR86 WSB1 ZCCHC24 ZIC2 ZNF280D
